Paper: PMC11150339
Gene lists read by software from the paper's tables and supplementary files (Rummagene). Names were converted to human gene symbols, whatever the organism studied; row order is not kept.

Column: 262_2024_3745_MOESM1_ESM.pdf-8-VTCN1
Genes (57): ADORA2A, BTLA, BTN2A1, BTN2A2, BTN3A1, BTNL3, BTNL9, CD160, CD209, CD226, CD27, CD276, CD28, CD40, CD40LG, CD47, CD70, CD80, CD86, CD96, CEACAM1, CTLA4, HAVCR2, ICOS, ICOSLG, IDO1, KIR2DL1, KIR2DL2, KIR2DL3, KIR2DL4, KIR2DL5A, KIR2DL5B, KIR2DS1, KIR2DS2, KIR2DS3, KIR2DS4, KIR2DS5, KIR3DL1, KIR3DL2, KIR3DL3, KIR3DS1, LAG3, LGALS9, PDCD1, PVR, SIRPA, TDO2, TIGIT, TNFRSF14, TNFRSF18, TNFRSF4, TNFRSF9, TNFSF14, TNFSF18, TNFSF4, TNFSF9, VSIR
